Paper: PMC4805481
Source: Rummagene, which extracts columns of genes from supplementary tables. Genes are given as human symbols even where the study used another organism, and not in the table's order.

Column: v1.xml-Table_1-Competing_target
Genes (16): PTEN BMI1 FGFR1 ERBB2 MYC BRAF RB1 CYP4Z1 PRKACB CTNNB1 KRT19 BARD1 HYCC1 CD44 ITCH INTS6
